Paper: PMC8496935
Gene lists read by software from the paper's tables and supplementary files (Rummagene). Names were converted to human gene symbols, whatever the organism studied; row order is not kept.

Column: fimmu-12-730766.nxml--Patient_cohort
Caption: vaccination, 10-14 days after the first and 10-15 days after the second vaccination ( **Table 1**)  Demographic data of SARS-CoV-2 infected patientsC1C2C3C4C5C6C7C8C9C10C11C12
Genes (8): C12orf57 C2 C3 C4A C5 C6 C7 C9
